Paper: PMC7431382 (part 3 of 3)
Source: Rummagene, which extracts columns of genes from supplementary tables. Genes are given as human symbols even where the study used another organism, and not in the table's order.

Column: 41380_2020_671_MOESM7_ESM.xlsx-Suppl_Table_2-Unnamed_18
Caption: mental retardation protein (FMRP) and microglia modules from RNA-seq studies of ASD brains (Fig. **2**)  Data Set 2
Genes (770): PAX5 EXOC6 SNTG2 DPYD OPRM1 XPC ARHGEF9 PER1 ST7 KMO SUCLG2 ELP4 EP400 SLC25A14 SCN1A PVALB SLC6A3 SATB2 IMMP2L GRPR POT1 REEP3 WNT2 ZNF385B TET2 GDA PRICKLE1 CELF4 DOLK ZNF18 VASH1 TPH2 EPHA6 CTCF CNTN4 SLC16A7 ESRRB CLSTN3 EXOC6B HDAC4 TMLHE EHMT1 KDM5B CC2D1A HTR3A NIPA2 NIPBL NRG1 GRIK3 PLN DUSP22 PCDH8 BCKDK INPP1 PCDH19 TCF7L2 SBF1 STX1A FOXP1 DMPK UBE2H PDZD4 TMEM231 DLX1 MCC CAPN12 UBE3C OTX1 HCN1 MBD1 LRRC7 AVPR1A RANBP17 ELAVL3 SCN5A MYO16 GABRA1 TSC2 HTR1B YWHAE ZSWIM5 FAN1 DVL3 PLAUR ATP10A TRIO TH GRIK2 UBE3B MCPH1 IRF2BPL TYR CADM2 STYK1 CACNA1B PCDH9 CEP41 NLGN3 DNER YEATS2 PIK3R2 ADCY5 PTEN CD44 ARHGAP33 GIGYF2 PECR DIAPH3 HDAC6 SLC25A27 TOMM20 PTPRB CUL3 PHF8 KIT PRODH GATM FBXO40 CTTNBP2 IL6 HERC2 TGM3 KAT6A TBR1 ZNF804A CACNA1C CAMTA1 FABP3 CIBAR2 PCDHA4 AMT ANKS1B IQSEC2 ADA KIF13B DIPK2A HOMER1 CACNA1I NRXN1 ASH1L SLCO1B3 FRK RPS6KA2 WDR93 ABCA7 PRICKLE2 RASSF5 ASTN2 LRRC1 BRCA2 MNT WAC CDKN1B IL17A DPP6 CDH8 CDH22 PCDHA5 TUBGCP5 NCKAP5L RAB39B KCNQ2 SDK1 SLC4A10 CIB2 LAMB1 GRM4 HNRNPH2 NLGN1 CMIP PCDHA10 LRFN5 PCDH15 SETD5 SCN2A NUAK1 PCDHAC2 AVP NTNG1 KIF5C FRMPD4 RAB19 CCDC88C ERG UBE3A HLA-DRB1 GRID2 CTNNB1 DMXL2 PREX1 GNA14 GNAS RIMS1 FOXG1 NPAS2 MAPK12 CHRNB3 SGSM3 MTF1 CACNA1F KCNQ3 SCFD2 CYP11B1 OGT ANK3 DHCR7 GIGYF1 NTRK1 ZNF8 RLIM APC BTAF1 MTX2 MIB1 NIPA1 KAT2B POU3F2 PXDN SLC9A6 IL16 EGR2 SLC12A5 SIK1 GPR139 APH1A DOCK4 SPARCL1 CREBBP ATRNL1 MBD3 GABRA3 GAP43 EXOC3 STK39 EPC2 SLC25A24 SLC27A4 CHRNA7 MAPK8IP2 TRIP12 SLC24A2 BAIAP2 TDO2 CTNNA3 LZTS2 MARK1 MTR POMGNT1 CXCR3 PDE4A SEZ6L2 XIRP1 PLCD1 ADK ANXA1 CACNB2 BCAS1 PSD3 KMT2E WNK3 NOS1AP FMR1 BIRC6 MSR1 PDE1C CGNL1 CUL7 GRIN2A GRID2IP GRM5 PCDHA9 MSN FGD1 GUCY1A2 DCTN5 PHF2 SLC25A12 GABRQ CNTNAP2 RAPGEF4 TAF1L MBD4 ATG7 PAX6 CADPS2 SYAP1 CADM1 CAMSAP2 MAP2 SMG6 KCNJ15 GRIN1 USP7 ADSL POGZ UBA6 DSCAM SLITRK5 SETD2 DRD1 SMARCC2 FBXO33 PCDHA11 PLCB1 SRRM4 PRKCB SHANK2 GALNT14 SYNE1 SETBP1 ATP2B2 EXT1 HTR2A PTGER3 GPR37 LPL ALOX5AP PITX1 HS3ST5 RNPS1 SEMA5A NRCAM CIMAP1D SCN4A KCNJ10 DNM1L PPP1R1B USP9Y ARX ASXL3 MAL CCT4 CACNA1G LAMA1 ITGB3 HEPACAM DNMT3A FGA AUTS2 CNTN5 KHDRBS2 CHST5 SCN7A HYDIN TNRC6B MBD5 DMD ALDH5A1 ZNF407 RB1CC1 GAS2 KCNMA1 CECR2 GTF2I FLT1 PRKN GRM7 IL1RAPL1 LRP2BP GPHN DCX DOCK1 RASD1 FGFBP3 THRA DAPP1 PTPN11 CACNA1A FABP5 NFIX NEO1 KANK1 CA6 JARID2 STXBP5 NF1 CHD2 KATNAL2 HUWE1 RIMS3 GNB1L MC4R UBR7 TM4SF20 NAALADL2 MYOZ1 SMARCA2 MDGA2 EPS8 MECP2 ROBO2 AP1S2 THBS1 AFF4 ITGA4 GPC6 TSC1 EML1 CAPRIN1 OXTR RGS7 KCND2 VIP MTHFR TLK2 IL1R2 GABRB3 GLO1 PCDHA2 EPHB2 MET CNTNAP4 RELN UTRN TTI2 MEF2C SCN8A YTHDC2 BDNF EXOC5 HOXB1 PCDHA13 LRBA SNX14 UPF2 PEX7 CSMD1 GALNT13 XPO1 ADRB2 AMPD1 CACNA1D OR52M1 TOP3B NCKAP1 AGMO RAB43 KMT2C ETFB MED12 AGBL4 MTOR HECW2 TCF20 SOX5 CD38 MYH4 ADARB1 SGSH GLRA2 JAKMIP1 ZWILCH CDH9 DDX3X DAPK1 IL1RAPL2 BCL2 KCNJ2 NINL PHRF1 UPF3B DPP4 HTR7 GOLM2 FOXP2 PIK3CG BBS4 SDC2 CNTNAP3 TSPAN7 AR NCKAP5 NRXN2 TRPC6 GRID1 MOCOS DEPDC5 SETDB2 DGKZ CYLC2 SYT3 AFF2 MAPK1 ARNT2 SLC29A4 ANK2 FBXO15 SYN2 SNRPN ST8SIA2 NRP2 GSK3B DST SYN1 BIN1 CACNA2D3 SOD1 PAFAH1B1 TTN KCTD13 PRKD1 RBM27 TBC1D7 SYN3 DYDC1 INTS6 CDH11 TERF2 ABAT DLGAP2 APP SLC22A15 RAI1 NLGN2 ZBTB20 LMX1B CTNND2 AGAP1 PTK7 COP1 CNR2 ACTN4 HRAS PCDHA8 ESR2 SYT17 CSNK1D NEXMIF CNR1 RBM8A SPAST PTGS2 HSD11B1 LRPPRC LIN7B ATXN7 EFR3A DRD3 MAGED1 DIP2A KLC2 DVL1 NEFL KPTN CNTNAP5 CBS VPS13B ANKRD11 GAD1 GAN DLG4 PPP1R3F ARHGAP24 SYNGAP1 CD99L2 KMT2A EN2 ALDH1A3 TNN ATRX NDUFA5 SNAP25 PAH SLC35A3 PLXNA4 EP300 EEF1A2 KIRREL3 MYT1L KCNT1 DRD2 TPO SH3KBP1 ACY1 WDFY3 SHANK1 NOS1 PCDHAC1 ZMYND11 GADD45B EIF4EBP2 DPP10 CCDC91 VSIG4 LEP DLX6 GABRA4 CHD7 P4HA2 GRIK4 CHD8 VLDLR CELF6 FHIT CYFIP1 ROBO1 MED13L MAGEL2 TBX1 DLG1 SLC39A11 SNX19 DISC1 SLC30A5 P2RX4 SLC16A3 CNTN6 GRM8 ADORA2A MFRP ADORA3 NRXN3 RHOXF1 NSD1 CAMK4 KCNJ12 LRP2 CACNA1H MYO1A RPS6KA3 FAT1 ILF2 CX3CR1 UPB1 NBEA DYDC2 DEAF1 VIL1 PCDHA1 MYO9B LAMC3 ACHE C4B SLC1A1 ICA1 SLC1A2 SAE1 GSN FABP7 PARD3B ESR1 GABRB1 AHI1 DNAH10 TSN PCDHA7 KDM6B CDC42BPB DCUN1D1 CDKL5 C12orf57 TBL1X PACS1 RERE RNF135 RORA CDH10 MBD6 FBN1 SLC6A4 EIF4E NELL1 PTPRC SLIT3 PCDH10 HMGN1 STXBP1 TBC1D5 SERPINE1 USP45 KDM5C ADNP SLC6A8 ARHGAP11B AKAP9 TBL1XR1 ERBB4 NFIA MAPK3 SLC9A9 TBC1D31 DLGAP1 TAF1 CHKB ARHGAP15 LZTR1 NXPH1 P2RX5 CHRM3 DYRK1A MAOA DDC FEZF2 GRIN2B PON1 SND1 GLIS1 AGTR2 MAOB SLC6A1 PPFIA1 PRUNE2 MRTFB OPHN1 ZNF462 MACROD2 HOXA1 NAA15 GRIK5 FER FOLH1 ASMT ADAMTS18 DLX2 SLC7A3 CEP290 KRR1 DNAJC19 TRIM33 APBA2 UBR5 ZBTB16 BCL11A UBL7 HLA-B RBFOX1 RBMS3 EPHB6 ITGB7 PTCHD1 SRD5A2 RAB11FIP5 ARID1B DDX11 PTPRT NTRK3 CLN8 BRAF SHANK3 HCFC1 FAM135B TNIP2 RPP25 HLA-A TRPM1 PDE4B GPR85 GPX1 ZNF827 PPP2R5D PINX1 SETDB1 GRIP1 DOCK10 TOP1 TCF4 GPD2 PSMD10 CNTN3 TAF1C F13A1 DAGLA SLC38A10 WNT1 DAB1 NR3C2 GRM1 PRSS38 ASS1 DLGAP3
